Paper: PMC12683624
Source: Rummagene, which extracts columns of genes from supplementary tables. Genes are given as human symbols even where the study used another organism, and not in the table's order.

Column: etm-31-01-13019.nxml-Table_III-Primer
Genes (6): RPL31, HINT1, RPL9, RPS27L, RPL34, GAPDH

Column: etm-31-01-13019.nxml-Table_IV-Biomarkers
Genes (5): RPL31, RPL34, HINT1, RPS27L, RPL9
